Gene lists read by software from the paper's tables and supplementary files (Rummagene). Names were converted to human gene symbols, whatever the organism studied; row order is not kept.

Genes (5): GCK, RFX6, HNF4A, HNF1B, PDX1
Column: JDR2024-3076895.nxml-Table_1-Gene

Genes (18): IFIH1, COBL, INS, BACH2, IL27, RNLS, CD226, SIRPG, CTSH, IL2RA, PTPN22, IL10, ERBB3, CTLA4, PTPN2, CLEC16A, UBASH3A, PRKD2
Column: 3076895.f1.docx-0-Gene

Paper: PMC11449554
